Paper: PMC9405586
Source: Rummagene, which extracts columns of genes from supplementary tables. Genes are given as human symbols even where the study used another organism, and not in the table's order.

Column: biomedicines-10-01841.nxml--Malignancy
Genes (9): BCR, CD33, CD34, CD47, CD96, CD99, IL1RAP, IL3RA, PTPRC
